Paper: PMC7358548
Gene lists read by software from the paper's tables and supplementary files (Rummagene). Names were converted to human gene symbols, whatever the organism studied; row order is not kept.

Column: fneur-11-00570.nxml--Gene
Caption: Figure 3B. The 20 SNPs associated with the occurrence of LID are listed in **Table 6**  Top 20 genomic variants associated with the occurrence of levodopa-induced dyskinesia in patients aged ≥50 years at the onset of Parkinson's diseaseTMEM158C21orf37PCSK6DUSP26ZNF138CHD9HESX1EVA1CGALNT14LOC284080CBFA2T3CYP39A1RNU6-21PCA8MIR378CCDH8PLCB1
Genes (13): DUSP26, CA8, CDH8, PLCB1, TMEM158, CHD9, PCSK6, EVA1C, HESX1, GALNT14, CYP39A1, ZNF138, CBFA2T3
